Paper: PMC6235735
Gene lists read by software from the paper's tables and supplementary files (Rummagene). Names were converted to human gene symbols, whatever the organism studied; row order is not kept.

Column: v1.xml-Table_1-Albinism_type
Genes (6): GPR143, SLC24A5, TYRP1, SLC45A2, OCA2, TYR
